Paper: PMC8356635
Gene lists read by software from the paper's tables and supplementary files (Rummagene). Names were converted to human gene symbols, whatever the organism studied; row order is not kept.

Column: Table_1.xlsx-Table_S2-Table_S2_The_ligand_receptor_pairs_of_the_five_cytokines_according_to_the_annotation_of_CellTalker_R_package
Caption: found five of them were associated with clinical outcomes (Figure 1D, Figure S2A and **Table S4**)  The results of Cox proportional hazards model among 106 candidate cytokines  Click here for additional data file
Genes (5): EDIL3, GRP, IL16, PTN, TAC1

Column: Table_1.xlsx-Table_S2-Unnamed_1; Table_1.xlsx-Table_S2-Unnamed_2
Genes (26): ALK, BRS3, CCR5, CD4, CDH10, GRIN2C, GRIN2D, GRPR, ITGAV, ITGB5, KCNA3, KCND1, KCND2, KCNJ10, KCNJ15, KCNJ4, NMBR, PLXNB2, PTPRB, PTPRS, PTPRZ1, SDC1, SDC3, TACR1, TACR2, TACR3

Column: Table_1.xlsx-Table_S3-Table_S3_The_results_of_correlation_analysis_between_cytokines_and_inferred_CAF_proportions_among_three_algorithms_P_0_05
Genes (339): A2M, ADAM12, ADAM23, ADAM28, ADCYAP1, ADIPOQ, ADM, AGRN, AGT, ALB, ALOX5AP, ANGPT1, ANGPT2, ANGPT4, ANGPTL1, ANGPTL2, ANGPTL4, ANXA1, APOB, APOD, APOE, APP, AREG, ASIP, B2M, BDNF, BGN, BMP15, BMP2, BMP3, BMP4, BMP6, BMP7, BMP8B, BST1, BTLA, C1QA, C1QB, C1QTNF1, C3, C4B, C6orf15, CCL11, CCL14, CCL16, CCL17, CCL19, CCL2, CCL21, CCL22, CCL23, CCL24, CCL26, CCL28, CCL3, CCL3L1, CCL3L3, CCL4, CD14, CD34, CD40LG, CD55, CD70, CFH, CGB8, CLCF1, CLEC11A, CNTN4, COL11A1, COL14A1, COL18A1, COL1A1, COL1A2, COL3A1, COL4A2, COL4A5, COL4A6, COL5A1, COL5A2, COL5A3, COL6A1, COL6A2, COL6A3, COL7A1, COL8A1, CRP, CSF1, CTF1, CTHRC1, CUBN, CXCL12, CXCL9, DCN, DHH, DKK1, DKK2, DLK1, DLL1, DLL4, DSCAM, DUSP18, EBI3, ECM1, EDA, EDIL3, EDN1, EDN2, EFEMP1, EFEMP2, EFNB1, EFNB2, EFNB3, EPGN, EREG, F10, F13A1, FASLG, FAT4, FBLN1, FBLN2, FBN1, FCN2, FGB, FGF1, FGF10, FGF11, FGF14, FGF16, FGF18, FGF19, FGF2, FGF20, FGF3, FGF5, FGF7, FGF9, FLT3LG, FN1, FST, GAD1, GAS6, GDF10, GDF11, GDF6, GDF7, GDNF, GIP, GNAI2, GPC3, GREM1, GRP, HAS2, HBEGF, HDC, HGF, HLA-E, HP, HSPG2, ICAM1, ICAM2, ICAM3, ICAM5, IGF1, IGF2, IGFBP4, IGFL1, IGFL2, IGFL3, IL10, IL11, IL15, IL16, IL17B, IL18, IL1B, IL1RN, IL2, IL24, IL6, IL7, INHBA, INHBB, INHBE, JAG1, KLK3, L1CAM, LAMA1, LAMA2, LAMA4, LAMB1, LAMB2, LAMB3, LAMC1, LAMC2, LAMC3, LCN1, LEFTY2, LEP, LIF, LIPC, LPL, LRP1B, LTA, LTBP1, LTBP3, LTF, LY86, LYZ, MBL2, MFAP2, MFAP5, MFGE8, MFNG, MMP13, MMP2, MMP7, MUC7, MYOC, NCAM1, NDP, NGF, NID1, NID2, NLGN1, NLGN2, NLGN3, NODAL, NPY, NRG1, NTF3, NTN4, NTNG1, NTNG2, NXPH2, OBP2A, OLFM2, OMG, OSM, OXT, PAPLN, PCSK9, PDGFA, PDGFB, PDGFC, PDGFD, PENK, PF4, PGF, PLAT, PLAU, PLTP, PMCH, PNOC, PRL, PRND, PROC, PROK1, PROS1, PRSS23, PSAP, PTGS2, PTHLH, PTN, RARRES2, RBP4, RELN, RGMA, RNASE2, RSPO1, RSPO3, S100A9, SCGB1A1, SCGB3A2, SCT, SELPLG, SEMA3A, SEMA3C, SEMA3D, SEMA3E, SEMA3G, SEMA5A, SEMA6A, SEMA6D, SEMA7A, SERPINE1, SERPINE2, SERPING1, SHANK1, SLIT2, SLIT3, SORBS1, SOST, SPINK1, SPON2, SST, TAC1, TCN2, TFPI, TG, TGFB1, TGFB2, TGFB3, TGM2, THBS1, THBS2, TIMP1, TIMP2, TIMP3, TNC, TNFSF10, TNFSF11, TNFSF12, TNFSF13B, TNFSF14, TNFSF15, TNFSF18, TNFSF4, TNFSF8, TNFSF9, TSHB, TSLP, UCN2, UTS2, UTS2B, VCAM1, VCAN, VEGFB, VEGFC, VIM, VIP, VWF, WNT1, WNT11, WNT16, WNT2, WNT3A, WNT5A, WNT7A, WNT7B

Column: Table_1.xlsx-Table_S3-Unnamed_1
Genes (338): A2M, ADAM12, ADAM23, ADAM28, ADCYAP1, ADIPOQ, ADM, AGRN, AGT, ALB, ALOX5AP, ANGPT1, ANGPT2, ANGPT4, ANGPTL1, ANGPTL2, ANGPTL4, ANXA1, APOB, APOD, APOE, APP, AREG, ASIP, B2M, BDNF, BGN, BMP15, BMP2, BMP3, BMP4, BMP6, BMP7, BMP8B, BST1, BTLA, C1QA, C1QB, C1QTNF1, C3, C4B, C6orf15, CCL11, CCL14, CCL16, CCL17, CCL19, CCL2, CCL21, CCL22, CCL23, CCL24, CCL26, CCL28, CCL3, CCL3L3, CCL4, CD14, CD34, CD40LG, CD55, CD70, CFH, CGB8, CLCF1, CLEC11A, CNTN4, COL11A1, COL14A1, COL18A1, COL1A1, COL1A2, COL3A1, COL4A2, COL4A5, COL4A6, COL5A1, COL5A2, COL5A3, COL6A1, COL6A2, COL6A3, COL7A1, COL8A1, CRP, CSF1, CTF1, CTHRC1, CUBN, CXCL12, CXCL9, DCN, DHH, DKK1, DKK2, DLK1, DLL1, DLL4, DSCAM, DUSP18, EBI3, ECM1, EDA, EDIL3, EDN1, EDN2, EFEMP1, EFEMP2, EFNB1, EFNB2, EFNB3, EPGN, EREG, F10, F13A1, FASLG, FAT4, FBLN1, FBLN2, FBN1, FCN2, FGB, FGF1, FGF10, FGF11, FGF14, FGF16, FGF18, FGF19, FGF2, FGF20, FGF3, FGF5, FGF7, FGF9, FLT3LG, FN1, FST, GAD1, GAS6, GDF10, GDF11, GDF6, GDF7, GDNF, GIP, GNAI2, GPC3, GREM1, GRP, HAS2, HBEGF, HDC, HGF, HLA-E, HP, HSPG2, ICAM1, ICAM2, ICAM3, ICAM5, IGF1, IGF2, IGFBP4, IGFL1, IGFL2, IGFL3, IL10, IL11, IL15, IL16, IL17B, IL18, IL1B, IL1RN, IL2, IL24, IL6, IL7, INHBA, INHBB, INHBE, JAG1, KLK3, L1CAM, LAMA1, LAMA2, LAMA4, LAMB1, LAMB2, LAMB3, LAMC1, LAMC2, LAMC3, LCN1, LEFTY2, LEP, LIF, LIPC, LPL, LRP1B, LTA, LTBP1, LTBP3, LTF, LY86, LYZ, MBL2, MFAP2, MFAP5, MFGE8, MFNG, MMP13, MMP2, MMP7, MUC7, MYOC, NCAM1, NDP, NGF, NID1, NID2, NLGN1, NLGN2, NLGN3, NODAL, NPY, NRG1, NTF3, NTN4, NTNG1, NTNG2, NXPH2, OBP2A, OLFM2, OMG, OSM, OXT, PAPLN, PCSK9, PDGFA, PDGFB, PDGFC, PDGFD, PENK, PF4, PGF, PLAT, PLAU, PLTP, PMCH, PNOC, PRL, PRND, PROC, PROK1, PROS1, PRSS23, PSAP, PTGS2, PTHLH, PTN, RARRES2, RBP4, RELN, RGMA, RNASE2, RSPO1, RSPO3, S100A9, SCGB1A1, SCGB3A2, SCT, SELPLG, SEMA3A, SEMA3C, SEMA3D, SEMA3E, SEMA3G, SEMA5A, SEMA6A, SEMA6D, SEMA7A, SERPINE1, SERPINE2, SERPING1, SHANK1, SLIT2, SLIT3, SORBS1, SOST, SPINK1, SPON2, SST, TAC1, TCN2, TFPI, TG, TGFB1, TGFB2, TGFB3, TGM2, THBS1, THBS2, TIMP1, TIMP2, TIMP3, TNC, TNFSF10, TNFSF11, TNFSF12, TNFSF13B, TNFSF14, TNFSF15, TNFSF18, TNFSF4, TNFSF8, TNFSF9, TSHB, TSLP, UCN2, UTS2, UTS2B, VCAM1, VCAN, VEGFB, VEGFC, VIM, VIP, VWF, WNT1, WNT11, WNT16, WNT2, WNT3A, WNT5A, WNT7A, WNT7B

Column: Table_1.xlsx-Table_S4-Table_S4_The_results_of_Cox_proportional_hazards_model_among_106_candidate_cytokines
Genes (106): A2M, ADAM12, ADAM23, ANGPT4, ANGPTL1, ANGPTL2, ANXA1, BGN, BST1, C1QTNF1, CD34, CFH, CLEC11A, CNTN4, COL14A1, COL18A1, COL1A1, COL1A2, COL3A1, COL5A1, COL5A2, COL5A3, COL6A1, COL6A2, COL6A3, COL7A1, COL8A1, CTHRC1, CUBN, CXCL12, DCN, DLL1, EDIL3, EFEMP2, F10, F13A1, FAT4, FBLN1, FBLN2, FBN1, FGF1, FGF14, FGF16, FGF18, FGF7, FST, GAS6, GDF6, GREM1, GRP, HAS2, HGF, HSPG2, IGF1, IGF2, IL16, INHBA, LAMA1, LAMA2, LAMA4, LAMB1, LIPC, LY86, MFAP2, MFAP5, MMP2, NCAM1, NID1, NID2, NRG1, NTNG2, OXT, PAPLN, PDGFC, PDGFD, PENK, PRND, PROS1, PTN, RARRES2, RSPO1, SCT, SELPLG, SEMA3A, SEMA3D, SEMA5A, SERPINE1, SERPING1, SHANK1, SLIT2, SLIT3, SPON2, TAC1, TFPI, TGFB1, TGFB2, TGFB3, THBS2, TIMP2, TNC, TNFSF11, VCAN, VEGFC, VIM, VWF, WNT2
